Paper: PMC12315821
Source: Rummagene, which extracts columns of genes from supplementary tables. Genes are given as human symbols even where the study used another organism, and not in the table's order.

Column: thnov15p7327s1.pdf-0-Primary_antibodies
Genes (6): GFAP, PECAM1, TJP1, NEDD8, STING1, TRIM56
